Paper: PMC11804619
Source: Rummagene, which extracts columns of genes from supplementary tables. Genes are given as human symbols even where the study used another organism, and not in the table's order.

Column: pnas.2404017121.sd01.xlsx-hits-Gene_names
Genes (1690): BSG, SBSN, MDH2, DECR2, RPL34, SUPV3L1, KRT2, OXCT1, ATP1B3, CLIC1, CAPN1, MRPS5, POP1, CKMT1A, KGD4, PTMA, LAP3, MRPL24, MRPS21, RFC2, BUD23, DNAJA3, DHX29, PRDX6, BAG3, TOR1A, RPL8, APOD, RPS7, GOT1, ARPC3, NDUFAF4, ASNS, GPX1, ARF4, PGM2, KARS1, COXFA4, SEC11A, DYNC1H1, TIMM8A, EBP, NDUFS1, PFDN4, SFPQ, RIIAD1, RPL37A, C8orf33, HSDL2, CST6, FKBP4, MTIF2, ABCB6, GGCX, NUMA1, RPL17, DNAJB1, DRG1, PTDSS1, ATP2B4, HSPB8, PABPC4, AZGP1, SEC61B, OSBPL10, B4GALT5, PSMB6, NDUFA13, TARS1, PNPLA6, MIPEP, CREG1, HADH, MSH6, RBBP7, RPL36, LARP1, PMPCB, SNRPD3, RANGAP1, CDSN, PACSIN3, LPP, NUP155, HADHB, DHX9, HACL2, ALYREF, PLOD2, UBE2M, CLPTM1, EIF3L, SEMG1, PIGS, YWHAG, HNRNPDL, MRPL14, SQSTM1, COPA, TRNT1, PDHA1, CAD, DHX15, IPO5, KRT7, TES, COPB1, RANBP2, AP1M1, DERA, CORO1C, HDLBP, TUFM, S100A7, PLEC, SCFD2, FABP5, LMNA, WARS1, SNX27, CYBA, TFAP2D, KHSRP, CNOT1, P4HA2, MRPL2, TCERG1, MCM2, PPP2R2A, RPN2, MRPL38, VIM, EPM2A, ATIC, TMEM38B, GNAI1, ABCG2, RPS20, GNL3, SF3A3, KRT13, RCN1, GNB4, LARS1, TMED10, ACTBL2, EXOSC6, CDK1, SLAIN2, U2AF1, DYNC1LI1, NKAP, POLD1, ARHGDIA, C8orf82, KRT16, PLS3, KPNB1, TBL2, CSDE1, SUMF2, DIMT1, NEU1, RPS27, PRC1, SPCS2, MAP4, AP1B1, KRT1, CTSD, TMEM33, EXOSC9, TBCA, MAP7D3, HAUS8, TSR1, NDUFA12, MSH2, RPS3, PSMD3, CPT2, SLC25A10, TSN, HMMR, HSD17B4, H1-10, TXNL1, EDC4, ADPGK, H1-5, VARS1, LRPPRC, PITPNB, CYB5B, ELOC, AP2B1, SLC39A11, LPCAT2, MYBBP1A, MRPL15, MCM7, AP1S3, MRPS9, TOMM40, TPI1, GSDMA, CCDC47, SEC31A, GNAS, NUDC, ACOT9, PLD3, GGH, RPL12, PPP1R12A, NHERF1, PHGDH, COPG1, CC2D1A, PSMA2, PKP1, RAB5C, KLK7, KRT36, IARS1, TFB1M, EIF2S2, IGBP1, PSMB8, IMPDH2, SNU13, PRDX3, CRISP3, S100A16, P4HB, AKR1B1, PDCD5, DAP, TUBB4B, CCNB1, PHLDA2, CCT5, PPIA, SSBP1, PRDX5, SLC25A13, SLK, CLASP1, SUB1, ALOX12B, NDUFS2, SLC25A19, SEL1L, PLOD3, SLC7A5, HSP90B1, TPM4, ALOXE3, YBX3, EIF6, SPECC1, VPS26A, PRKCSH, ENAH, PFDN6, NDUFB4, ARPC5L, KRT78, AGPAT1, HTATIP2, YWHAZ, ARL1, AARS2, MTCL2, ALG2, MTCH2, LMNB1, TFAM, TRAP1, FARSB, SPRR3, KBTBD8, RPS29, PGRMC1, AASDHPPT, TRIP13, CIRSR, FERMT2, ERP44, RAB5A, PPT1, HSPA5, UBXN4, RNPEP, OPA1, TMED4, RDH11, PSMA6, NTPCR, VCL, ICMT, CPNE3, CAPN2, SLC25A22, GRPEL1, RPL9, H1-2, CALR, ARPC1B, EXOC8, HUWE1, GMPS, WDR1, PTGR1, GDPD3, EIF3B, PRR14L, CAPRIN1, ENO1, IFI30, MACROD1, SEC61G, SGSH, STOML2, RPS8, BAG2, RPS15, GNS, KTN1, MAP7D1, RCC2, ACADVL, SF1, ATP5F1C, KIF14, MID1, ATP2A2, NADK2, ACADS, TRA2A, ETFB, AK2, TMEM11, U2SURP, MEMO1, SDHA, EEF1D, ALB, YBX1, L1CAM, ATP5PF, TMEM43, RPL24, SPNS1, LRRC59, PSMC3, RHOA, EPHX1, STT3A, ILF2, DDX17, MTPN, SYPL1, HPDL, RUVBL2, PLCB3, CYCS, MCM6, MT-CO2, GDA, RPL31, MAGT1, NUP43, EIF4B, PC, GNG5, DHODH, GBE1, NSDHL, APRT, VPS35, PDIA6, SF3B4, EARS2, PRPS2, ATP5MG, HAT1, CKAP4, MTHFD2, LGALS7, AHNAK, GSTP1, SLC25A4, PSMB3, PRP4K, PA2G4, RAB8A, ARHGAP1, CLTA, HNRNPH2, DDX21, MT-ATP8, RNASE7, VCP, RBM8A, RSU1, PAFAH1B3, CD63, PURA, PPP1CA, LGALS3, NME3, RPL26L1, AP2A1, GTPBP2, ESYT1, SURF4, SERPINB5, ELP1, FIS1, FNBP1L, TUBB, PLOD1, TM9SF3, PRMT1, IAH1, TMEM214, ATP5PD, NSF, CASP14, MRPL40, PAFAH1B1, RPL35A, SNAPIN, TRIP6, TM9SF2, FUS, SLC35B2, NDUFA10, S100A9, CRTAP, RAB9A, ACOX1, TST, ALDH7A1, RAB2A, KIF11, OAS3, DNAJC3, ERH, TMED2, PLBD1, CST4, TOR1AIP1, SERBP1, SH3PXD2B, G3BP2, TUBGCP3, KRT23, MOCOS, RPL32, SH3PXD2A, PAIP1, LGALS3BP, SOAT1, HIP1R, EIF4H, RPL13A, MRPL51, NIPSNAP1, CHD3, RPS9, GOT2, LRRFIP2, HEXB, PHB2, CKAP2, ZMPSTE24, COQ8A, TMEM205, RPS15A, TBCE, MRPL47, LTF, PPOX, S100A8, ANKLE2, MRPS14, SNRPD2, PSMC1, XRCC6, P3H1, NOP58, SUPT16H, FLOT1, MRPL13, EML3, TRIM28, MYOF, RPS13, KIF20A, SERPINB12, NDUFV2, SEC23A, SNRPD1, RASSF1, EIF4G2, UTS2, PRB4, RPL7A, IL37, CCAR1, RPS2, TSLIG3B, ELAVL1, HAUS6, FUBP1, PCMT1, SNTB2, RPLP2, ACTR1B, API5, PRKDC, NDUFS3, DDX1, TMX3, STMN1, GTSE1, CSTA, DIABLO, MTDH, FBL, VDAC2, TOMM70, HSPA4L, MRPS17, SUCLG2, TLN1, ZFYVE27, ELOVL5, EIF2A, SLC25A24, JPT1, MCCC2, SDF2L1, RETREG3, AGA, RPL19, DLST, YBEY, SLC25A5, DAD1, NDUFS8, FDFT1, CEP170, NAP1L4, ZC3HAV1, PFN1, TUBA4A, PRRC2A, SERPINB7, PAICS, TMCO1, LSM14A, DHX36, PTTG1, CTSH, KPRP, EEA1, SEC23B, ABCF2, APEX1, PSMB5, IQGAP1, RABGGTB, ETFA, MISP, UFD1, SSR3, TMEM109, TARS2, GPI, MUCL1, YTHDC2, VDAC3, RUVBL1, RCN3, NQO1, ZCCHC17, AIFM1, DOCK7, DMKN, MRPS22, KRT18, EML4, DHCR24, ARL6IP5, PSMC4, HYOU1, EMC1, SHMT1, HNRNPH3, RPL21, ALDH18A1, SERPINA12, LXN, DCTN1, MRPS23, HNRNPA3, LDHA, PSMD9, MAT2A, RPL3, MRPL39, PFKM, BRI3BP, BRIX1, DST, MRPL58, RAB3GAP2, PNKD, RDH13, KRT6B, ATP5PO, DARS2, CDK2, AHCY, ASCC2, FYN, CMBL, DECR1, HSPH1, KATNAL2, TMEM106B, RPS11, TCHP, GDI2, RP9, YARS2, CAP1, UQCR10, UBXN1, IDH3B, LGALS1, UBA1, MRPS35, MIF, PFKP, DSTN, PHETA1, IPO9, NDUFA8, MARCKS, TSLIG3A, TIMM17B, PCNA, SYCP1, RPL23, PPA1, DDB1, FKBP8, A2ML1, PLA2G4A, ATXN2, CHTOP, PPID, AIMP1, FASTKD4, MRPL4, USP14, EIF2S1, SDF2, PCBP1, MRPS2, HNRNPC, EML1, P3H2, RPL38, TAPBP, IDH1, ZNF598, ZG16B, GEMIN4, PDCD6, TUBB6, SRP72, MCM3, HLA-C, SLC25A1, LY6K, TMT1A, HNRNPA2B1, ARHGEF2, EMC3, CBX3, USP5, BLMH, MRPS10, KRT4, CTTN, ATP1A2, RACK1, HSD17B10, TXN, YTHDF2, FXR1, SLC27A2, SPC25, GAPVD1, SRRT, GBA1, PFAS, EIF3K, SRRM2, ACLY, NPM3, COX7A2, PTPN1, YIF1A, AUP1, KLK5, CCT2, DEK, KRT84, CSRP1, PARP1, LPCAT1, PSMA5, TXNDC5, SPTAN1, MRPL9, LAMP2, ATP5PB, TGFBR1, NPC1, UNC45A, AIFM2, COX15, C1QBP, GOLGA2, PSMD8, CLPTM1L, PYCR2, PSAT1, MAL2, KRT72, SERPINH1, PRMT5, EMC2, ZYX, CCT3, PRSS56, FNDC3A, GFPT1, SCO2, KRT79, POLRMT, PLEKHA5, PDLIM1, HACD3, RPS24, EWSR1, RBM14, MRPL17, SLC25A11, TPP1, ILF3, NDUFA6, S100P, RAB7A, BABAM1, TGM1, RPS3A, CTNND1, SCAMP3, DNPEP, MRPL18, UQCRB, GNA11, RUSF1, RCC1, RAB1A, ANXA11, XRCC5, SNRPA, FARP1, DSG1, MACF1, RSL1D1, ACAD9, GTF2I, HSPD1, ECHS1, DDX47, VPS29, EIF4A1, NCCRP1, FASN, TMEM97, LMAN2L, LSM12, CSE1L, CLPB, CTSC, TSPO, NANS, KRT19, SND1, TPM1, GALNT2, LARP4, RPS28, USP9X, ZC3H15, MRPL21, BYSL, PKN2, TMEM258, UBQLN2, RPL10A, SLIRP, MT-CO1, SRSF2, EIF3F, PTPMT1, TECR, WDR76, KRT6C, SRP9, ANAPC7, ANKHD1, STIP1, UBL5, TBC1D5, UBA52, BASP1, OGDH, UFL1, SRSF1, TMEM41B, HPD, MCM4, UQCRC2, GPS1, EZR, SLC1A3, ATP5F1A, CTSA, ASCC3, KRT77, LYRM7, RAB13, ACSF3, ELP2, BLVRB, ATP6V0D1, WFS1, KRT76, KIF21A, PRSS3, CRYZ, CHTF18, TKT, WDR47, MRPS15, STRAP, RBX1, SDCBP, EMD, MRPL23, RPL7L1, KYNU, PLIN3, TCOF1, LARP4B, MRPL53, SLC25A6, CCDC124, PPP2R1A, TRAF6, PGAM5, KLK10, DYNC1LI2, MPG, MLEC, PSMC5, QSOX1, UCHL5, HRNR, AP3D1, LCLAT1, CLINT1, MRPL45, TTN, COPS4, PDZD11, DNAJC10, FLG, NOL6, KIF2C, SYNCRIP, S100A10, SLC16A1, NDUFS5, PLAA, SERPINB1, NEDD1, CNOT12, MRPL19, NUDT5, PYCR3, TM4SF1, PGRMC2, RPS19BP1, POFUT1, RPL4, DNMT1, DPM1, TMED9, PRSS21, ZNF622, YARS1, RPL10, TFRC, ANXA5, SEC13, CDC42BPB, BOLA2, GFM1, RECQL, HSPA14, IFIT3, IGF2BP3, MAP7, DUT, UBL4A, NAGK, MRPS18B, TUBGCP2, OAT, CTSB, RPS14, PSME2, JUP, HNRNPF, LYNX1, TIMM44, TOMM22, AGL, CPS1, CAND1, CORO1B, TOLLIP, AP3S1, MOV10, NPM1, SUCLA2, NDUFB5, H1-0, PDLIM5, SURF1, POLR1C, NUCLEOLIN, RAB29, DAP3, LONP1, PTBP1, IDH2, SNX2, GOPC, MRPL43, HNRNPA0, CISD2, BAG6, TEX264, CCT6A, POLDIP2, CLIP1, PSAPL1, KRT17, STS, DIAPH3, ZFP91, PAPSS2, CSTB, KPLCE, SRSF3, CCT4, FH, TELO2, NDUFV1, PRDX4, G6PD, RPL27, NDC80, FEN1, PFDN2, S100A6, EIF5B, FDPS, MRPS28, ERAL1, SLC38A1, IPO7, RTN4, HADHA, DBN1, RBBP6, RPL28, MAP1S, SDS, CAPZB, S100A11, RPL22L1, C4BPA, UBR4, CARS2, ASPH, DPYSL2, MRPS27, HSPA2, PABPN1, PSMA1, NDUFB10, FAM120A, HSPA6, IMPA2, MAN2B1, ATP5F1D, ANXA4, SNRNP200, HAL, MFF, RTCB, EPB41L2, NCAPG, CARM1, ARL6IP4, PDIA4, MTCH1, AARS1, RPS12, MAP4K4, PHF6, EIF3I, ACAT1, PSME3, VDAC1, CYB5R3, PIGT, SRSF7, UQCRQ, MCU, NFS1, PPAT, CPA4, SMC2, DARS1, ALDH16A1, RPL18A, RPS25, ECH1, PRDX1, PSMD1, PDE4D, PHB1, HNRNPUL1, NACA, YWHAH, S100A4, PIH1D1, ZNF772, GANAB, MOGS, TMOD3, MRPS7, PPCS, NUP160, KRT9, HP1BP3, ILK, GART, KIF22, SFXN1, USO1, SCFD1, COLGALT1, DDX5, PCBP2, IGF2BP1, ABCD3, CDC37, ANAPC1, HNRNPH1, MFN2, ATAD3A, DMD, RABL3, RPS5, MRPS25, CAMSAP2, PSMB4, AIMP2, RPS19, UGP2, EIF4A3, STUB1, TAGLN2, PTCD3, TIMM50, RAB14, NAA10, CBS, EIF3M, SCO1, HNRNPAB, SDHB, YWHAE, RNH1, LDHB, RPL7, ESYT2, LASP1, TRIM47, EEF1B2, TIMM13, NAP1L1, PSMA3, DNAJA2, CLPX, HSPA9, TRIM3, TRMT10C, SORD, ERP29, EML2, SERPINB6, PRKAR2A, NDUFAF3, HNRNPR, PON2, ARG1, TBCD, RYR1, UQCRC1, TXLNA, MYH9, KRT14, MGST3, CTH, DDX6, CLTC, SERPINB3, RPS6, SRRM1, SLC2A1, GAPDH, SEC24B, DCD, TMTC3, TMEM165, DLAT, LANCL1, HNRNPU, GPX8, ETF1, GGCT, YOD1, PSIP1, CALML3, TAP1, STOM, PGK1, PRRC2C, CCNB2, DLD, AHSG, EIF4E2, TGM5, UBAP2L, ASAH1, ACO2, PGM1, NOP2, SNRNP70, EEF2, KIFC1, PYCR1, GSN, SLC25A12, MTCL1, BZW2, ERMP1, NEU2, RPL14, EIF3D, PIP, FN3KRP, HNRNPK, NIBAN2, DDX54, RRM2, SPTBN1, SACM1L, STXBP1, TRAM1, LMAN1, SERPINB8, RBM3, RPS23, CIAO1, HAX1, HSPA8, SMU1, NME1, SLC67A1, PKN3, ADRM1, RBM15, MRPL3, CTBP2, KIFC3, HNRNPD, PRDX2, AP2M1, ABCF1, SAFB, ALG3, TK2, SF3B3, PSMC2, CDC6, NARS1, OBSCN, GMDS, DNAJA1, VAPA, AAAS, NOB1, CDC23, PMPCA, LMAN2, DDRGK1, YWHAQ, CNP, ECM1, PABPC1, RFC5, SMC4, LYZ, MRPS12, CALU, FLNA, KRT6A, MAGED2, SIL1, SACK1D, RPS18, DPM3, MRPL22, NUF2, UGDH, CDK5RAP3, P4HA1, MATR3, ATP5ME, ALDH3A2, MRPL28, PSMD13, ACSL4, LPGAT1, YWHAB, MRPL37, AFG3L2, POGLUT1, ITGB1, PSMD14, MAPKBP1, PDCD6IP, IDE, ATXN2L, SRPRB, HSP90AA1, DRG2, KRT8, TMSB10, SF3A1, MACROH2A1, B2M, MRPS18A, MSN, DDX39A, IMMT, FAU, SPIN4, BANF1, PSMB2, RAB34, CHD4, MCM5, PCNT, AP1G1, KCTD14, DSC1, TXNDC12, RFC3, TIMMDC1, SON, DNM1L, ARPC2, PRB3, CANX, AGPS, GADD45GIP1, GPRC5A, CTSV, TYMS, RANBP1, NONO, ACP1, EPRS1, RHOG, AKAP9, HSD17B8, EFTUD2, CBR4, CCT8, PTGES3, SFN, TARDBP, MRPS30, ALDH5A1, ATL2, ABI1, RPL22, CALML5, ATP1B1, UROC1, GET3, CYB5R1, POF1B, INF2, TGM3, LAMP1, REPIN1, CEP41, RPL30, RPL15, RAP2C, CERS2, SUCLG1, CKS2, COPB2, MMGT1, CGAS, ISG15, BLVRA, RAN, BZW1, FAF2, PEBP1, TMPO, RPL13, SSB, EVPL, RER1, H4C1, CCDC51, GSS, CYC1, CDC42, FDXR, ANXA6, RAB21, HSPA1A, KIF2A, SLC16A3, ATP5F1B, POLR2B, DCXR, EMC7, SLC25A20, ACTR3, SPR, PDIA5, SRM, EMG1, TIMM17A, RETSAT, USP10, MGST1, SCAMP2, FSCN1, GALK1, ESPL1, RAB18, RRBP1, CAMSAP3, RPL37, SPAG5, PSMB1, PRH1, PIGK, LRBA, SLC1A5, SRPRA, ASS1, HNRNPL, LMF2, ALDOA, CKAP2L, SBDS, MAPRE1, DDOST, CTSZ, MRPL11, RPS16, RRM1, PUF60, CAT, CDS2, ALDH9A1, RHEB, HSPA4, CKAP5, SPATS2, SPINK5, NAPA, MTHFD1L, SNRPE, SLC43A3, CCT7, FARSA, ALAD, SPTLC1, HINT1, TRAPPC3, PSMD2, CLUH, ERGIC1, DSC3, NDUFA9, GNG12, IDH3A, RPL23A, IKBIP, KRT10, DMBT1, GCN1, IARS2, CPT1A, EIF3G, EIF5A, ABCE1, ACTN4, ACACA, WDR62, SQOR, EIF4G1, VAT1, RPL11, PGS1, DNAJB11, ACSL3, KRT80, SH3BGRL3, CEP97, TSFM, FKBP10, LARS2, KRT3, MCAM, DCTN3, HM13, ANXA1, TKFC, CD44, STT3B, NCAPD2, MRPL16, FXR2, RPS27L, CDA, MYO1E, MAPK1, MYDGF, CDKN2A, RFC4, TRIM25, SRP14, TUBB3, SEC63, ATP1A1, SHROOM3, SEC23IP, HSPB1, NME7, DCTN2, TCP1, CUL4A, PRKAA1, EIF3E, PSMD12, ITPR1, PTPN23, COX6C, TALDO1, KHDRBS1, RDX, PEX16, TMEM70, IL36G, CTPS1, RHOC, RPS10, SAP18, AURKA, RPL5, EPPK1, COX5A, RO60, RTN3, RPL29, ATP6V1B2, UGGT1, NOP56, CNIH4, GEMIN5, SSR1, ATL3, STIM1, SEC24C, PSMD7, CS, RNF213, SLC30A1, HK2, PSMD11, DHX30, NFX1, PDHB, APEH, TRA2B, PITPNA, PNPT1, PCK2, RPL35, GLS, TCF25, AK3, IVL, ME1, G3BP1, CUL2, COPZ1, POR, SKIC3, PSMD6, SHMT2, MRPS26, SET, NCEH1, MRPL46, FLG2, RPL6, ACTR1A, CRIP2, TRMT112, PSMA4, TTLL12, SLC25A35, M6PR, NCLN, UQCC5, MRPS11, LY6D, COX4I1, RCN2, LSM2, PDIA3, SEC22B, RPL18, SLC30A7, NSUN2, DNAJC13, PPIB, RPL27A, EIF3A, DYNLL1, HPRT1, RPL36AL, ACAA2, APMAP, NUFIP2, VPS33A, ACADM, UPF1, SRP68, LMO7, SLC25A3, HLA-A, CAPG, USP39, TPM3, QPCTL, ATP6V1A, ELOVL1, DDX18, FARP2, RARS1, ANXA7, MYO1C, GNA13, HNRNPM, RPS4X, DHCR7, RTRAF, ATP13A1, SREK1IP1, MRPS34, DIAPH1, SFXN3, KIF5B, MRPL49, BUB3, PFKL, MMS19, HDGF, TIMM21, PFDN1, GNAI3, RPN1, HSP90AB1, NDUFS7, CAPZA1, HSPE1, COPE, PCYOX1, GLB1, CSPG4, DYNC1I2, MPST, SSR4, MTHFD1, DSP, SRSF6, RAB1B, PARK7, SKIC8, DNAJC7, PNP, PFDN5, MVP, CNPY2, SLC3A2, CKB, DDX28, LYPLA1, PALLD, DERL1, HIGD1A, C1orf35, SNIP1, TXLNG, TMED1, SUGT1, PSMA7, RPS21, KRT5, RAB5B, ACTR2, ARCN1, ACTN1, CMC2, PSMC6, CLTB, MRPS16, TOP1, EEF1G, PSMD5, CLASP2, SEC16A, FUBP3, PLK1, ETHE1, FLNB, IDH3G, TMEM126A, PRPF19, ACSF2
